Paper: PMC6714287
Gene lists read by software from the paper's tables and supplementary files (Rummagene). Names were converted to human gene symbols, whatever the organism studied; row order is not kept.

Column: JCMM-23-6228-s011.xls-Sheet1-Table_S3_Sequences_of_forward_and_reverse_primers_used_for_qRT-PCR
Caption: Green (Bio‐Rad, RR820A) according to the manufacturer's instructions. PCR primers were listed in Table **S3**  Click here for additional data file
Genes (13): CCL3 HMOX1 IL1B IL6 LY96 PIK3CD SPP1 STC1 TGFB1 TICAM1 TICAM2 TLR6 TOLLIP
